Gene lists read by software from the paper's tables and supplementary files (Rummagene). Names were converted to human gene symbols, whatever the organism studied; row order is not kept.

Genes (26): ANO1 SPINK5 PLCG2 TGFB2 RSAD2 TRIB2 SLFN11 RPS6KA2 CEACAM5 INHBA PTPRR INPP5D CAMK1D B3GNT7 PPP4R4 B3GALT5 PRKCQ KRT6B NGEF DNAJC15 EDARADD SERPINB9 LIMCH1 CEACAM6 CCL22 RASAL1
Column: 41420_2025_2582_MOESM4_ESM.docx-0-Upregulated_genes_in_p53_KO

Genes (25): MCTP1 GJA1 ARL11 C1orf21 VGLL1 ADGRL2 SATB1 SETBP1 TMEM64 MANSC1 NECTIN3 PCDH18 MAB21L4 CXCR2 PLXND1 CALML3 KLF8 GRHL3 KLHDC8B MAN1A1 EN1 TMEM139 BTC ZDHHC1 SH3BGRL
Column: 41420_2025_2582_MOESM4_ESM.docx-0-Downregulated_genes_in_p53_KO

Genes (27): GPNMB CREG2 EMP3 OLFML2A SLC7A2 GNAO1 SLC16A14 KRT6A SDK1 NEDD9 SULF2 CSF2 GSDMC PYCARD IL7R CCL5 COL18A1 ACVR1C NKX3-1 TLR4 BMP6 CYP27C1 SPOCK1 CCL28 VNN1 HTR7 CPEB2
Column: 41420_2025_2582_MOESM4_ESM.docx-1-RP11-588H23_3

Genes (28): ADPRH KIF7 CCDC80 SLC12A7 FAM171B BCAM CA2 ALDH1L2 DSEL RASGEF1A AKAP12 ZNF750 DUOXA1 ZNF862 GGT6 ABTB1 CCDC62 SMPDL3B ANXA9 ALDH3A1 PCDH7 CST6 CRIP2 MUC20 ACP3 THNSL2 TFDP2 SEMA3F
Column: 41420_2025_2582_MOESM4_ESM.docx-1-YPEL3

Genes (14): IER3 SGK1 ENO2 F2R SAA1 CALB2 AHNAK2 ADAMTS12 AASS LHFPL6 FSTL3 EIF4E3 PMEPA1 SLIT2
Column: 41420_2025_2582_MOESM4_ESM.docx-2-MGAT5B

Genes (13): NPTXR CLCA2 POF1B VEGFC EPSTI1 GBP4 EGR1 SERPINA1 TNRC6C TNFSF15 THBS1 NRG1 CASP14
Column: 41420_2025_2582_MOESM4_ESM.docx-2-SEC14L2

Genes (27): TNFAIP3 DUSP6 PIM2 ZNF117 FZD1 PLAT IFIT3 HSPA12A TNS4 OAS2 PRSS23 ST6GALNAC5 GALNT12 ZNF114 AOX1 PODXL PPP1R14C PORCN ANKRD10 MAPRE2 TNFSF9 CLTRN ZNF365 CD24 PPP2R2C GOLGA7B ENDOD1
Column: 41420_2025_2582_MOESM4_ESM.docx-3-ZDHHC2

Genes (22): CYP26B1 PMAIP1 ALDH1L1 COL17A1 GPR176 CDC14A MILR1 EEIG2 OASL ACKR3 CEACAM19 MYRF SEMA6B ZNF703 HSPB1 FGF2 NFIX LRRC8C MX2 A4GALT NAV1 EPB41L2
Column: 41420_2025_2582_MOESM4_ESM.docx-4-CCBE1

Paper: PMC12218370
